Paper: PMC7856253
Gene lists read by software from the paper's tables and supplementary files (Rummagene). Names were converted to human gene symbols, whatever the organism studied; row order is not kept.

Column: v1.xml-Table_4-Gene
Genes (21): PROKR2, OPRM1, GAD1, SOD2, GABBR1, DTNBP1, AKT1, HTR2A, COMT, TNF, PI4KA, GABRG2, BDNF, PLG, SLC22A3, GRM2, PICK1, TBXT, SLC6A9, ARRB2, HTR6
